Paper: PMC2686740
Source: Rummagene, which extracts columns of genes from supplementary tables. Genes are given as human symbols even where the study used another organism, and not in the table's order.

Column: 1471-2164-10-225.nxml--TF
Caption: These binding profiles were integrated with gene expression profiles for 98 breast cancer samples [**1**]  PWMs associated with patient survival in breast cancerPRE2FCRE-BP1ARGRPAX3CREBATF4OCT1CHX10C/EBP
Genes (6): AR, ATF2, ATF4, CREB1, PAX3, VSX2
